Paper: PMC3556158
Gene lists read by software from the paper's tables and supplementary files (Rummagene). Names were converted to human gene symbols, whatever the organism studied; row order is not kept.

Column: 1471-2350-13-123-S2.txt--Supplementary_Table_S1_Missense_singe_nucleotide_mutations_not_present_in_dbSNP_or_1000_genomes
Caption: (SNVs) that were supported by at least 3 sequence reads. In total, we identified 1,738,**2**  Additional file 2Table S1. Missense singe nucleotide mutations not present in dbSNP or 1000 genomes  Click here for file
Genes (102): A4GNT ABCB4 ABCB5 ADGRG4 ALDH7A1 ANK3 ANKRD17 ATR BPI C14orf39 CACNA1E CCDC141 CCDC18 CCDC50 CEP152 CEP63 CMYA5 COQ7 CPA3 CPXCR1 CR1L DBT DNAH2 DOCK4 EIF2A EME1 ERO1B FAM217A FAM90A1 FANCL FOXP1 GFM1 HLTF HPS4 HSPA4L IFT80 IGSF10 LCP2 LILRB3 LRRC31 LTBP1 LXN MACF1 MAP7D3 MCCC1 MCF2L2 MED12L MELK MFN1 MISO1 MTPN NAALADL2 NBPF10 NCOA3 NCOR1 NEB NEK11 NGRN NRK OR11G2 OR2T33 OR4C3 OR8U1 OTC OTOL1 P2RY13 PPEF2 PRIM2 PYGO1 RBM33 RMDN1 RMP64 RNASE13 SEC22C SERPINI2 SLC25A5 SLC35G2 SMG1 SRCAP SRRD STK4 STMP1 SYNJ1 TAB3 TAF7L TCF12 TENM4 TF TM4SF20 TMIGD1 TOPBP1 USP31 UTRN VN1R4 WDR27 ZBBX ZMAT1 ZNF420 ZNF439 ZNF620 ZNF677 ZNF717

Column: 1471-2350-13-123-S1.xlsx-insertions-NameA; 1471-2350-13-123-S1.xlsx-insertions-NameB
Caption: In total, we obtained 85 million independent reads which were mapped to the hg**1**  Additional file 1This section explains the tables in tabs insertions, deletions, inversions and translocations. We have also added a figure describing the basics of paired end sequencing for reference  Click here for file
Genes (28): ABCB11 ANO5 APOLD1 ASCC3 BCO2 CELF2 CEP44 CFAP210 CFAP61 EFCAB5 EHMT1 EML5 ETHE1 GRM4 ITGA9 KLHL27 LHPP LRP1B MOB2 NFIA PKNOX1 SETD2 STON2 SVOPL TLCD5 VPS53 WDR7 ZMAT4

Column: 1471-2350-13-123-S1.xlsx-insertions-UpstreamA
Genes (62): ABR ACTBL2 AKAP10 BUB3 C1orf87 C8orf34 CBLN4 CFAP61 CITED2 COL6A1 DIPK2A DNAJB9 FBXO8 G6PC2 GAS1 GPR12 H2AC4 KCNH7 KLF15 KRTAP19-7 MOB2 NDUFV3 NELL1 NKX1-2 NLGN1 NXPH2 P2RY1 PELI1 PEX2 PHLDB3 POU2F3 PPIG PPP6R3 PRKAG3 RFC3 RFLNB RFPL4B RGMA SEMA3D SIM1 SLC16A7 SLC39A8 SPAG17 SPON1 SPRY2 SPSB1 SRD5A2 SSH2 SULF2 TCF20 TCIM TDRD3 TENT5B TEX12 TGFB2 TMEM69 TRIM24 TXNL1 USP24 ZC3H14 ZMYM1 ZPLD1

Column: 1471-2350-13-123-S1.xlsx-insertions-DownstreamB; 1471-2350-13-123-S1.xlsx-insertions-DownstreamB_1
Genes (70): ALCAM APOLD1 ARHGEF12 ASCC3 ATP6V0A4 BHLHA9 BOD1L2 CBS CFAP100 COL6A2 CTDSPL DHRS9 DUSP8 EPHA6 FAM124A FAM53B FIGN GAL GPR26 GRM3 H2BC3 HMGA1 HPGD INSM1 KRTAP22-2 KYNU LGALSL LYPLAL1 MARCKS MAST2 MC3R MCTP2 MEMO1 MRPL14 NAALADL2 NBEA NFAM1 NFKB1 NMBR NSRP1 PCDH20 PHOSPHO2 PKIA PLK2 PLOD2 PLPP3 PTS RAP2B RNASET2 RRAS2 SEL1L SFPQ SFRP1 SLC17A6 SLC25A33 SLC39A10 SLC9A1 SLITRK1 SPECC1 SULF1 TAFA2 TBX15 TLCD3A TM2D1 TTC8 USP12 USP6NL WNT6 XCL2 ZNF575

Column: 1471-2350-13-123-S1.xlsx-insertions-UpstreamB
Genes (62): ABR ACTBL2 AKAP10 BUB3 C1orf87 C8orf34 CBLN4 CEP44 CFAP61 CITED2 COL6A1 DIPK2A DNAJB9 G6PC2 GAS1 GPR12 H2AC4 KCNH7 KLF15 KRTAP19-7 MOB2 NDUFV3 NELL1 NKX1-2 NLGN1 NXPH2 P2RY1 PELI1 PEX2 PHLDB3 POU2F3 PPIG PPP6R3 PRKAG3 RFC3 RFLNB RFPL4B RGMA SEMA3D SIM1 SLC16A7 SLC39A8 SPAG17 SPON1 SPRY2 SPSB1 SRD5A2 SSH2 SULF2 TCF20 TCIM TDRD3 TENT5B TEX12 TGFB2 TMEM69 TRIM24 TXNL1 USP24 ZC3H14 ZMYM1 ZPLD1

Column: 1471-2350-13-123-S1.xlsx-deletions-NameA; 1471-2350-13-123-S1.xlsx-deletions-NameB
Genes (6): ATP2B4 CDIN1 CHLSN HS6ST2 SMAD1 TMTC1

Column: 1471-2350-13-123-S1.xlsx-deletions-UpstreamA; 1471-2350-13-123-S1.xlsx-deletions-UpstreamB
Genes (17): DPH6 FAT4 FBXO4 GALR1 GBE1 ITM2A LTBP4 MBNL3 OPTC OTUD4 OVCH1 OXSM PDK1 POU3F1 SLC4A4 SPRYD7 ZNF536

Column: 1471-2350-13-123-S1.xlsx-deletions-DownstreamB; 1471-2350-13-123-S1.xlsx-deletions-DownstreamB_1
Genes (15): AKR1E2 CADM2 GC GHR GPR146 INTU IPO8 LRRC3B MMAA NUMBL RRAGC SALL3 SLC1A1 TBX22 USP26

Column: 1471-2350-13-123-S1.xlsx-translocations-UpstreamA
Genes (7): CWH43 DNAI4 MTIF3 SLC2A7 TGIF2LX TRHDE ZNF644

Column: 1471-2350-13-123-S1.xlsx-translocations-DownstreamB
Genes (8): CDC7 DCUN1D4 FRG2C GPR157 GYG2 LNX2 PABPC5 SLC35D1

Column: 1471-2350-13-123-S1.xlsx-translocations-UpstreamB
Genes (7): FRG2B NLE1 NUDT7 RGMA RPRML TGIF2LY UBR7

Column: 1471-2350-13-123-S1.xlsx-translocations-DownstreamB_1
Genes (8): BTBD7 DUX4 MCTP2 MYL4 PCDH11Y SRY VAT1L WSB1
